Gene lists read by software from the paper's tables and supplementary files (Rummagene). Names were converted to human gene symbols, whatever the organism studied; row order is not kept.

Genes (5): IDH1, ALK, EGFR, KRAS, TP53
Column: vaccines-12-00717.nxml-Table_5-Gene

Paper: PMC11281709
